Paper: PMC12532658
Gene lists read by software from the paper's tables and supplementary files (Rummagene). Names were converted to human gene symbols, whatever the organism studied; row order is not kept.

Column: 436_2025_Article_8564.nxml-Table_2-c
Genes (5): F12, F7, F5, F10, F2

Column: 436_2025_Article_8564.nxml-Table_3-Generation
Genes (10): ATP5PF, F10, F11, F9, F12, F5, F2, F8, F3, F7
